Paper: PMC11188261
Source: Rummagene, which extracts columns of genes from supplementary tables. Genes are given as human symbols even where the study used another organism, and not in the table's order.

Column: 12987_2024_Article_553.nxml-Table_1-Gene_names
Genes (5): SAMD4B, PUM1, SNRNP200, PCBP1, ASCC3

Column: 12987_2024_553_MOESM7_ESM.xlsx-ALL-Unnamed_2
Genes (952): RBBP4, QKI, NEDD1, CPNE8, SEC63, BAIAP2L1, PSIP1, CHD4, SRSF9, ALDOA, PIH1D1, CAMK2G, TOP1, EIF3E, RBM12, AURKB, MCM2, PRPF8, SMN1, GART, BPTF, PABPN1, CDK13, HNRNPC, TRIM28, LSM14A, CTPS1, MSH2, PCBP2, ESYT2, SMU1, G3BP1, PRIM1, CAMSAP3, PYCR2, DHX9, NOSIP, CMTR1, NPM1, DHX57, BCAS2, PNKP, ILF3, SF3B3, FLOT2, AAR2, HP1BP3, EXOC5, ERCC4, EZR, RPN2, MRE11, HEATR3, MAP7, RANBP2, DDX47, CHD1L, TJP2, SRP68, SEPTIN11, DUS3L, TANC1, PPP1R12C, HSD17B4, SEPTIN9, CCT3, CHD8, NXF1, KIF21A, PFKL, U2SURP, NELFE, TRMT61A, DNAJA2, RALGAPB, KTN1, NELFA, MICALL1, EMC1, ADD1, CNOT1, SFPQ, EXOC1, KIF1B, PRPF3, GTF3C4, AP2M1, NCBP1, FASTKD2, SMARCD2, KIF22, CHID1, PPIB, CNOT12, TIAL1, CUL5, EIF4A3, MSH6, DNAJC1, EXOSC3, USP16, EIF3H, TEX10, CD2BP2, SF3B4, CCDC124, GRAMD1A, FEN1, TAOK1, RBM4, HNRNPU, HLTF, NONO, MYH9, TCOF1, RNASEH2A, XRN1, DYNC1LI1, GPKOW, MTREX, LIG1, PRPF40A, DRG1, LARP4B, FKBP3, ADAMTS1, RNGTT, CMAS, YBX3, SBF1, ASH2L, NMT1, DUS1L, RBM42, FBL, PACS1, CSNK1E, HECA, CAD, RDX, MPG, PRPS2, SETD3, CHD3, MYO1D, MIOS, EIF4G3, EPB41, MCM6, ZNF207, DPF2, ZC3H15, ANXA2, SMC6, BLTP3A, DNAJC9, FLNA, HDAC1, RNF20, LRRC59, GIT1, PARD3, ERCC3, ATIC, PRMT3, ATP13A1, CPSF6, TMPO, FAM91A1, SNX9, PHF8, DHX8, PLCB1, DDX17, ATXN2L, ANKLE2, DDX20, HECTD4, LTV1, EIF2AK2, CDK1, MORF4L1, SPAG5, EXOC7, AP3D1, POLG, COPB2, SSRP1, KDM3B, REPS1, HNRNPA0, KIF5B, HNRNPLL, PAICS, PIGS, ALKBH5, USP10, BAZ1A, SMARCA4, SEPTIN8, PRPF19, UPF1, CHAF1A, PPFIA1, HNRNPH1, RIOK2, WDR3, CTNNA1, RBM25, SMARCA2, EMC3, TSR1, PELO, TMEM214, ANAPC7, POLR1A, FARSB, EXOSC2, EEF2, EIF4G1, EWSR1, DHX29, SRP54, WIZ, NELFCD, ZFR, MTMR1, DDX52, CHERP, IARS1, HAUS5, ERC1, MAPRE1, BCLAF1, PRKRA, PGRMC1, H1-10, TFIP11, MTCL2, POLR1E, XRCC1, GTF3C3, RAVER1, AHNAK, HARS1, LRRC47, HSPA1A, PKN3, LARS1, NIFK, TRMT1, MED14, RBM14, WDR59, UPF2, SF3B2, CRAT, GIGYF2, VPS53, OBSL1, EIF2AK4, AP2A1, DIDO1, VDAC2, DHX36, SMC1A, YWHAE, DDX1, POLD1, ORC3, CCAR2, MSI1, BUB3, API5, KHDRBS1, XRCC6, EML4, DDX19A, FTSJ3, PRP4K, DOCK7, VARS1, GRWD1, HNRNPUL1, DIAPH1, EIF2S3, DDX54, POLR3A, LRCH2, PLCB3, PSMD3, FLOT1, PRRC2A, RPA1, CWF19L1, HNRNPR, GTF3C2, CHAF1B, AGAP3, DIP2A, INTS10, CDKAL1, GLG1, EIF3A, CLASP1, DHX34, INF2, NAT10, PPP2R1A, PNPLA6, PAK4, OSBPL8, THOC2, SRRM1, UBTF, RAB11FIP1, KATNB1, RBBP7, USP7, MTA2, PI4KA, ABI1, HSPA5, POLR2B, KMT2D, DHX16, CYFIP1, TBL2, SRBD1, SRGAP2, DDX18, PXDN, PFKM, HSDL2, PRC1, HACD3, BAIAP2, BZW2, POP1, SMG8, WDR82, STAG2, TCP1, DDX5, TRIP4, FUBP3, MCTS1, EHD4, GNL1, CENPF, TCEA1, SNRNP40, TPR, METAP2, ESYT1, HNRNPM, ARCN1, URI1, RFC5, NELFB, PRPF4, XRCC5, FMR1, EIF3J, RPAP3, SKIC2, KDM1A, UBAP2L, NCAPH, DNAJA1, G3BP2, DST, HELLS, H1-2, HSPA14, SRSF3, LRWD1, CAPN1, GTF3C5, ANKRD17, CTNND1, GNL2, HMGB1, KCTD12, RCC2, YTHDC2, TRIM2, GTF2F1, SEPTIN10, WDR11, MARK2, COPB1, TARS1, ALYREF, SNRPA, TPX2, SF3A3, ILF2, EML1, FARSA, LENG8, GEMIN4, RTRAF, RAI14, SRPK1, DYNC1I2, SMARCD1, ZNF598, MID1, SF3A1, RAB11FIP5, SSB, EXD2, EIF4ENIF1, TSLIG3C, EIF3B, ZC3H7B, CELF2, RBM39, MOV10, DNAJC13, KIF23, EIF3K, DDX23, GAPDH, PRRC2B, BYSL, NSUN5, EIF5, USP39, SBDS, EXOC3, NCAPD2, PA2G4, PAF1, SMARCA5, EHHADH, TBC1D10B, MTDH, RACGAP1, DENR, MDC1, ABCF2, ADD3, KARS1, FUS, ACLY, PPFIBP1, GTF2B, RFC4, TRMT6, MAP4K4, DDX28, DDB1, ZC3HAV1, AGPS, KATNA1, RNASEH2B, TOP3B, PUM1, COPE, IGF2BP1, DHX15, HNRNPL, MSH3, HMMR, CAND1, SRP72, IGF2BP2, ESPL1, MATR3, PRPF31, NOLC1, DEK, PES1, POLR3B, ATAD3A, ATP1A1, SDCBP, PRKDC, RECQL, HDGFL2, CYFIP2, SCYL1, EEF1E1, EXOC2, EXOC4, ATP2A2, PABPC4, PLK1, DDX6, CSNK1A1, GRSF1, RTCB, LYAR, ECT2, AFG3L2, SRPK2, CEP170, ARHGEF6, PHF6, SEPTIN7, SEPTIN6, HERC2, MLH1, EIF2A, DNAJB1, AP3B1, MKI67, PRMT5, PIK3R4, SNRPD2, DDB2, RPP30, TRMT1L, RUVBL1, EIF2S1, SH3BP1, VRK1, CENPV, MACF1, TSLIG3B, SNW1, LLGL1, ABCD3, CCT8, BLM, DNAAF10, STAU1, ZC3H4, DSP, CCT6A, DAZAP1, PDIA5, IFI16, RRP12, LIG3, DDOST, DIS3, LLGL2, GOLGB1, RARS1, CAPRIN1, CPSF2, CDKN2AIP, KPNA3, RFC1, DICER1, DDX41, SYNCRIP, CAMK2D, SF3B1, EXOSC6, EIF3C, ARID1B, CCAR1, HCFC1, PACSIN3, SART3, ELAVL1, EDC4, RPN1, CTR9, RCC1, HNRNPK, CCNB1, TARDBP, TCERG1, AQR, ACO1, CCT5, STRAP, MYL6, SUB1, NTPCR, SAMD4B, PDIA3, NEMF, PHB1, LARP1, HSD17B12, FHOD1, HNRNPA2B1, PABPC1, DIMT1, U2AF2, NAA16, SMC3, EXOSC10, POLA1, CUL1, CDC27, KIF14, DIP2B, MARK3, EIF4A1, NT5DC2, CORO1C, EIF5B, FXR1, MTA1, DYNC1LI2, PUS7, RUVBL2, ASPH, BTF3, HSP90AB1, CHTF18, HNRNPA1, PLEKHA5, GTPBP4, PACSIN2, DNMT1, DDRGK1, MTHFD1, HSPA8, LRRC41, AURKA, CCT7, LRRC40, CSTF3, CACYBP, PGD, DLGAP5, PRRC2C, HDLBP, PPP1CA, GATAD2B, POLR1B, EIF4B, BTF3L4, HDAC2, IRS4, ELOA, EIF2B4, LUC7L2, RNF213, EIF3L, RIOK1, MPRIP, RBM10, EEF1G, INTS3, ABCF1, SGPL1, DHX30, SUPT5H, ARHGEF1, ANKZF1, POLR2A, IKBIP, NARS1, DDX21, VPS50, SMC2, AIMP2, ROCK2, PLRG1, XPC, POLE, RALGAPA1, FXR2, POLR2E, EPB41L3, MORC2, HNRNPDL, RBM26, SMARCE1, MAP1S, DHX38, SUN2, SMARCA1, DDX39B, AP2B1, PPP1R10, CDC73, TRMT2A, RBBP6, AGAP1, SLFN11, EEF1D, DOCK11, SIN3A, YARS1, SACS, RTCA, SF1, DNAJC7, WDR37, UACA, STRBP, KLHDC4, SERBP1, FAM120A, SRP14, RNMT, UHRF1, CEP170B, MCM5, EIF2S2, PTBP1, SPAST, ARHGEF2, RCOR1, MAGED2, KIF2C, MAP2, DHX37, MCM4, WDR5, WBP11, IMPDH2, CDK9, KIF4A, NUFIP2, GOLGA2, CDK16, PXK, ASCC2, SMC4, DLG3, METTL16, CSDE1, SKIC3, ARHGAP17, CCDC47, CC2D1A, DDX3X, PDS5A, NUMA1, SCML2, POGZ, ELMO2, KIFC1, ARID1A, RPTOR, MCM7, YBX1, SMNDC1, ETF1, SMARCB1, SLC25A6, PDS5B, CNOT9, POLDIP3, VAPA, EIF3I, RFC2, BRD2, DNAJC2, MAP4, YTHDF2, TRUB1, AIMP1, LIN28B, CD2AP, SRPRA, IGF2BP3, NOP58, TUT4, NOP9, NUCLEOLIN, ACOX1, EIF3F, ARHGEF40, MAP4K5, DONSON, NUP153, MYO1C, NOC4L, POLR1C, CDC5L, EIF4H, EEF1B2, LRPAP1, AP3M1, RFC3, EEFSEC, RBM27, DOCK1, ATXN2, HNRNPAB, U2AF1, RRBP1, EPRS1, HERC5, XAB2, POLB, KIF2A, PARG, KHSRP, PTBP3, MCM3, EFTUD2, SCAF4, ASCC3, ANK2, PRPF6, DTD1, FOXK2, NAA25, CARMIL1, SRPRB, EPB41L2, ELAC2, SART1, PRKAR2A, DARS1, SRSF1, NCKAP1, NAA15, PCBP1, CDK5RAP3, NOB1, HSD17B10, RCN2, LUC7L3, COPA, GTF2F2, EDC3, HNRNPA3, SKIC8, TOP2B, AFDN, SYNE2, CCT4, TRIOBP, CPSF1, CDC42BPA, CSNK2A1, DOCK6, TRIO, PRDX1, EPB41L5, ASAP1, EIF3M, RIF1, EXOSC7, GTF2I, GTF3C1, PSPC1, TARS3, PARP1, GTPBP1, MSN, SNRNP200, PPP1R12A, HAUS6, MEPCE, EMD, SUPT16H, TECR, SMCHD1, NCAPD3, HNRNPF, MED1, MYO9B, RNF40, DNM2, XRN2, TXLNA, SDAD1, RBMX, CLASP2, CNP, EEF1A2, FLII, DDX46, VDAC1, HNRNPUL2, ZCCHC3, RABL6, PKN2, EIF4E, MYH10, PPP2R5D, DNAJC10, GEMIN5, SNRPA1, DDX50, TRIP12, EEF1A1, ELP1, CCT2, EIF3D, DYNC1H1, WDR36, EIF3G, SMARCC1, RACK1, PUF60, SYK, ORC2, HNRNPD, GTF2H4, NSUN2, IQGAP1, TCF25, MYBBP1A, RO60, ANKHD1, SARNP, CSNK2A2, CAMSAP1, DNAJC21, CTNNBL1, EIF4G2, PTK2, RAD21, SNRNP70, SPATS2, EIF2D, RAD50, UFL1, SCFD1, PREB, DDX55, ZNF622, CUL3, NME2, KIF11, AP3S1, TMED10, AKAP13, DIAPH3, CDC42BPB, ADAR, MOGS, TRIM25, CAPZA1, RBM33, PBRM1, CAPZB, NCAPG, SMARCC2, SBNO1, TXLNG, GCN1, ABCE1, CLPB, ABI2, GNL3, WDHD1, TSLIG3A, HBS1L, SRRT, NUDT21, GATAD2A, PFKP, MAP1B, KPNA2, NACA

Column: 12987_2024_553_MOESM7_ESM.xlsx-mRNA-binding_proteins_only-Unnamed_2
Genes (127): MEPCE, EIF4E, PES1, DHX9, DDX6, STAU1, DHX29, HNRNPM, QKI, RBM27, DHX30, NAT10, FUBP3, IGF2BP3, ASCC3, HDLBP, EIF2S1, NPM1, DDX41, IGF2BP2, EIF4A1, CSTF3, EIF4G1, KHDRBS1, EIF4A3, FXR1, PABPC1, IGF2BP1, SRSF1, ATXN2, HNRNPK, EIF4G3, FUS, HNRNPF, SF3B1, EIF3G, NOP58, SF3A3, NXF1, YTHDF2, NUDT21, SF3A1, EFTUD2, LUC7L3, ZFR, EIF4B, SF1, RBM14, DUS3L, KHSRP, SNRPA, FMR1, AQR, HNRNPH1, NUFIP2, PUM1, G3BP2, API5, TARDBP, ELAVL1, NCBP1, STRAP, EEF2, YTHDC2, LUC7L2, PTBP1, HNRNPD, SNRNP200, RBM33, RBM10, EIF3C, LSM14A, PCBP1, SAMD4B, RBM26, PCBP2, EIF3D, DHX15, SRP72, EIF4G2, EIF5B, HNRNPR, DHX34, EIF4ENIF1, SRSF3, CELF2, DDX50, MATR3, DDX5, PUF60, SYNCRIP, NSUN2, EIF5, XRN2, GRSF1, EIF3E, HNRNPL, DHX36, FBL, DDX23, SNRNP70, HNRNPU, EWSR1, DDX21, ZC3H7B, RBM4, DHX38, G3BP1, SERBP1, PABPC4, DHX8, HNRNPA0, DHX57, FXR2, EIF3A, STRBP, HNRNPAB, EIF2S2, DDX17, ZC3H15, ADAR, ATXN2L, ILF3, PRPF8, PRPF40A, EEF1A1, XRN1
